Gene lists read by software from the paper's tables and supplementary files (Rummagene). Names were converted to human gene symbols, whatever the organism studied; row order is not kept.

Genes (14): ANK2 CACNA1C CALM1 CALM2 CALM3 CASQ2 KCNE1 KCNH2 KCNJ2 KCNQ1 RYR2 SCN5A TECRL TRDN
Column: v1.xml-Table_1-Gene

Paper: PMC7935690
